Paper: PMC6606022
Gene lists read by software from the paper's tables and supplementary files (Rummagene). Names were converted to human gene symbols, whatever the organism studied; row order is not kept.

Column: elife-46551-fig4-data1.docx-0-Panel_of_human_airway_basal_cell_gene_signature_in_Figure_4E_as_published_by_Hackett_et_al_2011
Caption: Panel of human airway basal cell gene signature in Figure 4C (as published by Hackett et al., 2011)
Genes (11): ADAMTS1 BNC1 CRCT1 IL13RA2 IL1RN KRT6B P3H2 PHLDA1 PSAT1 SPRR3 TUBB6

Column: elife-46551-fig4-data1.docx-0-Panel_of_human_airway_basal_cell_gene_signature_in_Figure_4E_as_published_by_Hackett_et_al_2011_1
Caption: Panel of human airway basal cell gene signature in Figure 4C (as published by Hackett et al., 2011)
Genes (11): ALDH1L2 CALD1 GJB6 ITGA6 KRT6A NRG1 SERPINE1 SLC7A5 SPRR1B STC2 UPP1

Column: elife-46551-fig4-data1.docx-0-Panel_of_human_airway_basal_cell_gene_signature_in_Figure_4E_as_published_by_Hackett_et_al_2011_2
Caption: Panel of human airway basal cell gene signature in Figure 4C (as published by Hackett et al., 2011)
Genes (10): AREG EHD2 FSCN1 KLK7 KRT16 PLAU RGS20 SERPINE2 SPRR1A TRIB3

Column: elife-46551-fig4-data1.docx-0-Panel_of_human_airway_basal_cell_gene_signature_in_Figure_4E_as_published_by_Hackett_et_al_2011_3
Caption: Panel of human airway basal cell gene signature in Figure 4C (as published by Hackett et al., 2011)
Genes (11): CAMK2N1 COL17A1 DKK1 DSG3 EREG GJB2 IL33R LIPG SCEL SLC16A1 THBS1
